Source: Rummagene, which extracts columns of genes from supplementary tables. Genes are given as human symbols even where the study used another organism, and not in the table's order.

Genes (14): GYPB, RIOK3, USP12, THEM5, IFI27, TCP11L2, BPGM, HEMGN, EIF1AY, IFIT1B, TMCC2, RAP1GAP, RNF182, YOD1
Column: 41598_2021_Article_1702.nxml--Gene_Symbol
Caption: steady-state compared to healthy controls at a P-value of < 0.05. A total of 1**3**  Differentially regulated genes in SCD patients in VOC compared to SCD patients in steady-stateVOC vs. HealthyASXL1STILTBC1D31PLSCR4ZFAND6UBE2D2NAP1L4XRCC6BP1POLE2RBX1FGFR1OP2FIS1CEP57L1

Genes (13): ATP23, POLE2, FGFR1OP2, RBX1, ZFAND6, PLSCR4, FIS1, ASXL1, STIL, TBC1D31, CEP57L1, NAP1L4, UBE2D2
Column: 41598_2021_Article_1702.nxml--Gene_symbol

Paper: PMC8590045
